Gene lists read by software from the paper's tables and supplementary files (Rummagene). Names were converted to human gene symbols, whatever the organism studied; row order is not kept.

Genes (7): STRA6 VLDLR LPL LRP2 LRP1 MTTP LDLR
Column: jpm-11-01301.nxml--Unnamed_0
Caption: reduced expression of LPL and LRP1 compared to the iGDM group (p < 0.05) (**Table 2**)  Results of RT-PCR analysis of formalin-fixed placental tissue considering proteins related to the retinoid pathway. Values are shown in ΔCT expressionLPLLRP1LRP2MTTPSTRA6RXRαRXRβLDLRVLDLR

Paper: PMC8708334
